Paper: PMC3040565 (part 2 of 3)
Gene lists read by software from the paper's tables and supplementary files (Rummagene). Names were converted to human gene symbols, whatever the organism studied; row order is not kept.

Column: NIHMS33579-supplement-12.xls-Supplementary_Table_11-Non-Hub_Proteins
Caption: complexes bound to PSD–9514 showed significantly lower dN/dS than other hPSD proteins (Fig. 2c, **Supplementary Table 11**)
Genes (667): TLN1 DLD PPP1R12A DYNLRB1 PIP4K2A EHD3 GLUL CORO2B PYGB HSPD1 NCKIPSD CIT ACTR1B KIF5B RAB7A COX6B1 ABI2 CC2D1A LAMTOR1 OXCT1 ATP6V1H KIF21A ALDH7A1 DNAJC13 NAPA HOMER1 ATP6V1B2 PRKCG PACS1 AGAP2 CYFIP2 MDH1 TOMM20 ABI1 PLP1 TJP1 FMNL2 ELMO2 CAND1 GLIPR2 SBF1 DYNC1LI2 LANCL2 LRRC7 ARF3 PIN1 RYR2 PPP1CA TRIM3 PLXNA1 SNAP91 NDUFS2 DBNL ALDH2 KRAS SPIRE1 ABR MYH11 EXOC1 CTNND1 PTPRS MAP2K1 NCAN ROCK2 FBXO41 SLC25A13 DST CYTH2 ACSL6 KLC2 INA NDUFV2 MBP PCBP2 UBE2N AP2M1 CCT3 TTC7B MPP2 PTK2B RAP1A HK1 SNX27 ATP1B2 COXFA4 SYNJ1 LIN7B STOM ATIC TBCB SPTB AMPH KIAA1217 AHCYL1 PPP1R9B SEPTIN9 UNC13A CHCHD6 NRXN1 FSD1 PDHB CHCHD3 CLASP2 CEP170B ATP5ME PDHA1 HSPA9 PPFIA2 PAICS NNT AHNAK IPO5 GPRIN1 SFN AARS1 HSPA5 GPI HSPA4 CRTAC1 PGAM1 CNTNAP1 STXBP1 WASF3 CAMKV APOL2 ENO2 ACO2 PSD3 CORO1A TUBA1A PACSIN1 STX7 BRSK1 MYO18A SYNGR3 C2CD5 GABRA1 BCAN ENPP6 VAPA RAB13 PHB2 MAPK3 FAM81A PRKAR2B EIF4A2 LIN7C PPP3CA EPRS1 PAK1 EPB41 TUBB2B SEPTIN10 ITSN1 SEPTIN5 TPM3 BCAS1 ATL1 TNC HSPA2 GFAP NDUFS3 SYN2 TJP2 PTPN11 LRRC47 ERC1 ACTN2 CNP RPL38 SLC25A18 KIAA0408 TMOD2 RAB10 DOCK10 PRKAR2A GRIA3 ATP6V1D CTNND2 AFG3L2 NEGR1 NIPSNAP2 DNAJB4 PTPN23 OPCML CDC42BPA EZR PHB1 UQCRC1 ADD2 MAPRE2 CAP1 LMO7 DLG3 PABPC1 ATP2B4 CORO1C RIMS1 YES1 ARHGDIA ENO3 PRDX2 CRYM SLC25A22 ATP6V0D1 ERC2 TCP1 SEPTIN8 OXR1 FTH1 SAMM50 FARP1 RAP1GDS1 TPPP SYNGAP1 IMMT ATP2B2 OPA1 DLAT PPP2R1A DNM1 VPS11 SLC1A3 TBC1D24 STXBP3 NEFH EXOC2 MAP1A ADD1 ATP2A2 PPFIA4 ATP5F1B DCTN2 DNM3 PLCB1 ANK1 TUFM ACTR3 RPN1 CA2 MYL6 CAPZA1 OGDH AAK1 SLC25A5 PGD ARPC2 C1QC FSCN1 NIPSNAP1 ANK3 MYO1D PLEC UBA1 GNPAT TUBB4A PURA STIP1 DLGAP2 CACNB4 DDAH1 FMNL3 AK5 DNAJA1 ARF5 MAP4 MAP6D1 HADHA RGS7 SNTA1 PPP3CB TOMM70 CAPZB SH3GLB2 ARHGEF2 DDX1 EPB41L3 LSAMP HAPLN2 MAP1LC3A ATP1A1 PRDX1 CYRIA VDAC1 DPYSL3 DLG2 NDUFB6 RALA CAP2 DLST QDPR MINK1 EXOC4 GOLGA7B OGT GNAZ SGIP1 FARSB CDK5 ATP5F1A CDH13 IQSEC2 CKAP4 CYTH3 CBR1 ESYT1 CNTN1 NSFL1C SYT5 CAMK2B DSTN TMOD1 BAIAP2 SH3GL1 VDAC2 EXOC3 YWHAE NFASC LDHB SYT1 CLU IRGQ CLTC CCT4 TOM1L2 ACTN4 RAB6B GRIA1 COX5A FASN GNAO1 PLXNA4 AK1 GNB2 GDI1 MAOA TRAPPC3 CFL1 DYNC1H1 TOLLIP CDC42BPB TAGLN3 MYL6B SPTBN1 IGSF21 KCTD8 DPYSL4 SIRPA SRI NAPB NDUFA2 VSNL1 VDAC3 ATP6V0A1 SPTBN4 TAOK2 IDH2 PPP1R7 DARS1 SYP GSN ANKFY1 ATP6V1E1 RPLP0 FLOT2 AP2A2 CS SCRN1 CEND1 TUBA1B AP2A1 SH3GL2 ATP8A1 ABCD3 RAB1A DOCK9 SHANK2 MARK2 DNAJC11 MSN ANXA2 RAPGEF4 ATP5F1D SEPTIN6 KIAA1549L EVL CNTN2 GABBR2 ALDOA CCT7 NCDN RPS27 ATP1B1 CASK PALM RTN4 AP1S1 MYH10 PHGDH KCTD12 TFAM GAP43 NDUFB10 PTPRZ1 KLC1 GPR158 PLD3 EPS15L1 IGSF8 SACM1L SLC25A3 CAPZA2 PPP1CB LMTK3 CRIP2 NDUFB7 CADPS DMXL2 CCT2 AQP4 HSP90AB1 MYH9 TXNL1 DDX3X GPHN DYNLRB2 ABLIM1 DNM1L MDH2 MTHFD1 EFHD2 AP3B2 HSPB1 RAB3GAP2 LDHA NPEPPS ANXA6 GRIA2 RAB35 PFKP SPTBN2 MAP6 OMG RAB1B GNAS LIMCH1 STX1B SYN1 PRPH SFXN5 BIN1 CACYBP CAPN5 TPM1 SRPRA PGK1 HSD17B4 KIF5A ARHGAP21 CRMP1 CSE1L ACSL3 VPS35 HSPA12A NEFM CYBRD1 DPYSL2 SCAI L1CAM ADD3 CAPG CISD1 CA4 SEPTIN2 MAP2 MTDH RAB3A BAG3 CTNNA2 ICAM5 CAMSAP3 HSPA4L RAB5B PCLO CCT5 TRAP1 MAPRE3 SLC25A12 CKAP5 ATP2B1 EPHA4 UBE2V2 DCTN1 HADHB SLC25A11 ATP1A2 ACTR2 RPL12 SORBS2 PEA15 SYN3 EEF1D NCAM1 FARSA AFDN NDUFS1 ACTR1A SFXN3 GJA1 RIMBP2 MTCH2 MAOB CLIP2 FMN2 ANKS1B TLN2 PDE2A GNB4 AKR1A1 SHANK1 MYH14 HSP90AA1 GPRC5B BASP1 PFKM DLGAP3 PPFIA1 DCLK1 PYCR3 GSTM3 ATP2B3 CASKIN1 ATAD3A SEPTIN3 TNR RMDN3 ALDOC SNTB2 IQSEC1 ATP1A3 MYO5A APOE MAPT VCL UQCRC2 ATP6V1C1 ACBD5 TRIM2 EXOC8 FAM241B NAPG VCP SEPTIN11 SLC25A4 CNDP2 ADGRL1 TPI1 SLC27A4 RTN1 FLNA VCAN MAP7D1 NCKAP1 GOT1 MYO6 KIF1A PKM PEBP1 SCRIB SYNPO SCCPDH CACNA2D1 SFXN1 HSPH1 GLUD1 DNAJB6 SYT17 RASAL1 BLVRB LYNX1 CCT8 ACLY WASL HCK TUBB2A CAMKK1 VAPB KIF2A DYNC1I1 CTNNA1 ALDH6A1 KBTBD11 PFKL ARF1 RPS3 NSF PRDX5 RAPGEF2 GIT1 PCMT1 EEF1A1 PPFIA3 CST3 NPTN SORBS1 CPNE5 GNB1 MACF1 NLGN2 RUFY3 DNM2 CCT6A PBXIP1 AP2B1 CAMK2G AP1B1 TPM4 CBR3 PTPRD DMTN RHOG RAB5C APOD SNAP25 WASF1 UCHL1 RPH3A MAP1B PHF24 LRPPRC WDR7 BSN NCAM2 GDI2 NRCAM DBN1 DIP2B TRAPPC9 CAMK2D SNX4 SUCLA2 GNAI2 PKP4 ANXA5 ACTN1 CKB TAOK1 SND1 ANK2 AP2S1 FLOT1 PRKAR1A KIF5C CDH2 KPNB1 COX5B FKBP8 ACP1 ATP6V1A ARPC3 TUBB4B EHD1 GNA13 CRYAB PDCD6IP CHMP4B SCFD1

Column: NIHMS33579-supplement-12.xls-Supplementary_Table_11-Unnamed_8
Caption: complexes bound to PSD–9514 showed significantly lower dN/dS than other hPSD proteins (Fig. 2c, **Supplementary Table 11**)
Genes (680): ADD3 CAMKK1 CAPG ATP1B2 SNTB2 EEF1G GNAS NSF STOM PPP1R9B AHNAK PI4KA SLC27A4 RIMS1 PSD3 CAPZA1 HSPA5 RASAL1 DYNLRB1 SH3GLB2 DBN1 GSTM3 ANKS1B SLC25A11 PRKCG CAP1 SRPRA PRDX5 PDHB ENO2 MAP1B GPI EXOC8 STXBP3 CLU CRYM TJP2 SRI EXOC4 TPPP RALA CKAP5 PPP3CB PGK1 ABI2 SORBS1 NCKAP1 TUBB4B PTPRZ1 ALDH6A1 CBR3 APOL2 FSD1 HSPA4L OGDH RAB7A HSP90AA1 CAPZB FKBP8 PGAM1 ACTR1A TOLLIP ABR GNAI2 DNAJB4 RHOG SYN1 MBP CKAP4 GSN CAMSAP3 UBA1 HAPLN2 EPS15L1 UCHL1 SPTB KCTD12 GNB2 SLC25A12 PHB2 SHANK3 RPS3 ATP5F1B PTK2B LMTK3 MACF1 SPTBN2 CNP MAP2 PRKAR2B ADGRL1 PCLO PPP1R12A GLUL SYT5 SHANK1 TPM4 BCAS1 DYNC1I1 COX5A CCT5 ESYT1 NDUFA7 TJP1 CFL1 SIRPA ACSL6 COX6B1 LIN7C SCRIB SYNGAP1 COX5B PLXNA1 MYO1D KIF21A MAP1A GPR158 VCAN OMG CYTH3 GAP43 ACO2 MSN SNAP91 SPTBN4 FAM241B CYFIP1 TUFM CDH13 FSCN1 SEPTIN10 TRAPPC3 AFG3L2 AGAP2 RPL38 NEFL NEFH AK1 APOD KIF5C PTPN11 RPH3A SYP LDHA AP2S1 PRKAR1A SEPTIN11 CBR1 ICAM5 EEF1D PHB1 SYN3 AP2B1 AQP4 FMN2 CDC42BPB DYNLRB2 ATP6V1E1 ANXA5 CSE1L NDUFS3 ENO3 DOCK10 ERC2 NDUFV2 VSNL1 BLVRB GDI1 WDR7 ARHGDIA PAICS ARPC2 IQSEC1 GLIPR2 EFHD2 PCMT1 UBE2V2 TAOK2 GJA1 CAMKV SFXN3 ATP1A3 ATP2B4 RMDN3 SEPTIN6 YWHAE AHCYL1 BAG3 CAMK2G DNM1 EXOC1 ACP1 DIP2B SFXN5 LRRC47 NAPB PTPRD ATP2B3 DLGAP2 CDH2 PPFIA3 EEF1A1 LYN CTNNA2 CKMT1B CC2D1A MAPT HSPA9 TNC EHD1 CNDP2 FASN CEND1 CASKIN1 BASP1 GABRA1 DYNC1LI2 RAB1B CIT TLN2 ATP8A1 ROCK2 LRRC7 ACTN4 PLP1 UQCRC2 AP3B2 TRIM3 EPB41L3 CNTN2 PYGB DLG2 CAPN5 ARF3 DARS1 AP1B1 LANCL2 SCAI CCT7 CHCHD3 LYNX1 TUBA1B CAPZA2 PIN1 CCT3 CTNND1 GLUD1 LIN7B SFXN1 KCTD8 ANXA2 STX1B TXNL1 GABBR2 TOM1L2 AK5 VPS35 RAB1A ATP6V1A DNM1L PKM GOLGA7B PDE2A MAP4 TPM1 SPIRE1 GNAZ SYNGR3 GRIA3 PLXNA4 DDX1 SCFD1 GNB4 VAPB ATP6V1D MDH1 ABLIM1 C2CD5 CASK BIN1 ATP2A2 KPNB1 NDUFS1 ALDH7A1 DNM3 SYNJ1 PAK1 DDX3X RPL12 PGD ARF5 NEFM CRMP1 NIPSNAP2 SEPTIN3 PRDX1 MAOA TUBB2A DST ATP6V0A1 FLNA NAPA CORO1A CAMK2B SCRN1 RAB10 TPI1 AMPH ACTR1B DMXL2 GRIA2 TPM3 CCT8 DNAJC13 IGSF8 CPNE5 PYCR3 NSFL1C NFASC RTN1 MYH9 KIF1A SNAP25 MINK1 RYR2 ADD1 CAP2 ATIC SLC25A4 ATP6V1H AAK1 HK1 CORO1C NDUFB6 LDHB ACLY NEGR1 MYO6 HSPA12A SEPTIN9 ATP1B1 ALDH2 DMTN CA2 CTNND2 DCLK1 CACNB4 EPRS1 SGIP1 SLC25A5 LMO7 ATP1A2 STIP1 RPN1 NPTN OXCT1 EVL CRIP2 PFKM FBXO41 SH3GL1 SLC25A22 NCAM1 NAPG CLASP2 NDUFA2 EIF4A2 DYNC1H1 ALDOA ATP5F1D MAOB INA TBCB KIF2A MTDH MAPRE2 GNPAT MAP2K1 ITSN1 MYL6B NDUFA13 TRAPPC9 PRDX2 OPCML FMNL2 ATP5F1A CEP170B KLC1 IQSEC2 ANKFY1 RTN4 NRCAM ATAD3A SUCLA2 CDK5 CACYBP DNM2 DLGAP3 NDUFB7 CADPS RAB5C NRXN1 IMMT SYNPO PHGDH KLC2 PURA ATP6V1B2 CLTC PACSIN1 RGS7 SND1 ARF1 GPRC5B HSD17B4 TUBB2B DLG3 CACNA2D1 WASF3 NCAM2 WASF1 ARPC3 RAB6B PKP4 ATP2B1 GPRIN1 RAPGEF2 EPHA4 SACM1L HSPA4 PEA15 ANK2 PDCD6IP SLC25A13 ABI1 DYNLL2 FLOT2 ATP6V0D1 SNX27 MPP2 TTC7B VCP ERC1 NCKIPSD CRYAB AP1S1 CA4 SH3GL2 PPFIA1 DLAT UBE2N EPB41 SNX4 PFKP GNA13 SORBS2 RAP1A TAGLN3 TLN1 KRAS TMOD1 VPS11 PPFIA2 SBF1 OPA1 PPP1CA KIAA0408 NIPSNAP1 VDAC1 KIF5B CNTN1 IRGQ CLIP2 SAMM50 SYT7 ARHGAP21 CHMP4B FMNL3 C1QC TFAM BCAN MAP7D1 ATP5ME KIF5A RAPGEF4 ACTR2 PLCB1 IGSF21 PDHA1 TNR LSAMP MAP6D1 SLC25A3 MTCH2 RUFY3 UQCRC1 ANXA6 SLC25A18 SFN MYH14 CCT2 PCBP2 EZR SLC1A3 SYT1 MYH11 ATP6V1C1 SYN2 CORO2B PIP4K2B CTNNA1 TUBB3 CKB ADD2 PABPC1 TRAP1 SEPTIN5 MARK2 RAB35 CHCHD6 ARHGEF2 GDI2 LIMCH1 FAM81A LRPPRC IPO5 GRIA1 UNC13A HADHA CST3 DBNL AFDN PLEC EHD3 FARSA YES1 PRKDC FARP1 TMOD2 AARS1 LAMTOR1 HSPH1 TOMM20 RAB5B DNAJB6 PFKL EXOC2 AP2A2 MAP6 ABCD3 PPP1R7 TUBA1A DPYSL3 CYFIP2 GOT1 TOMM70 PTPRS MYO5A HSPA2 SCCPDH ACTN2 PPP1CB CRTAC1 HSPB1 SHANK2 NCAN DLST PTPN23 DPYSL2 KIAA1549L IDH2 ANK1 DCTN2 AP2M1 BAIAP2 PALM RAB3GAP2 DPYSL4 CYTH2 L1CAM GIT1 HOMER1 ANK3 DSTN AKR1A1 SEPTIN8 VCL GNB1 ACBD5 NCDN CNTNAP1 PPP3CA COXFA4 ACSL3 FARSB CISD1 RAB13 CYRIA MAP1LC3A RPLP0 PBXIP1 NDUFS2 PLD3 OGT WASL ATP1A1 DDAH1 RPS27 RAP1GDS1 MYO18A PPFIA4 MAPRE3 STX7 BRSK1 DCTN1 CAND1 GNAO1 MYH10 DOCK9 HSP90AB1 RAB3A VDAC3 CCT6A VAPA VAMP2 APOE QDPR NNT AP2A1 MTHFD1 ELMO2 PEBP1 TRIM2 TAOK1 KBTBD11 SNTA1 ATL1 ATP2B2 PACS1 SPTBN1 GFAP CAMK2D HADHB ALDOC ACTN1 NDUFB10 ENPP6 STXBP1 RIMBP2 ACTR3 KIAA1217 MAPK3 CCT4 VDAC2 PIP4K2A CDC42BPA MYL6 CS GPHN DLD MT-CO2 FLOT1 BSN DNAJA1 PRPH PPP2R1A MDH2 HSPD1 HCK ATP5PO PRKAR2A EXOC3 TBC1D24 NPEPPS FTH1 CYBRD1 TCP1 NLGN2 OXR1 DNAJC11

Column: NIHMS33579-supplement-7.xls-Supplementary_Table_6-HUMAN_CORTICAL_NEURON_TRANSCRIPTOMIC_DATASET; NIHMS33579-supplement-11.xls-Supplementary_Table_10-Ensembl_Gene_ID
Caption: hPSD was enriched in 77 neural phenotypes (compared to other sets of brain proteins, **Supplementary Table 6**)
Genes (1641): PSMC6 LEMD3 SLC2A6 GNAS SETX TMEM41B NDN NEK1 TTYH1 CYRIA DKK3 ARMCX6 QPCT TESK1 PRPS2 RHOT1 QKI RWDD2A RLIG1 ADAMTS3 DVL2 HDAC4 HPCAL4 RPH3A USP1 PAK2 LMF1 HARS1 PDE1A RAB8B KRR1 MLC1 RBCK1 NAV3 ZNF232 SCN1A UBAP2 ELOB PDHX ZMYM5 PAQR6 TMEM184C EPB41L3 OXLD1 PHF14 RAPGEF6 KIF5C SNX3 C1orf216 TAF2 FSCN1 HSPB3 PHLDA2 HSPA9 TASOR PPM1H TMEM223 NAP1L1 STX7 MAST2 LRPPRC ASIC2 WDR7 RALYL STAM UBXN8 SLC8A2 EGR3 TMEM184B GNB5 C5orf22 RNF6 PRDX2 BCL2L2 THY1 CAMSAP2 ATP1B1 COLGALT2 B3GALNT1 TMEM35A ITGB1BP1 GFPT1 SUPT7L PIGK JAKMIP2 PMP2 TSPAN13 EBAG9 TBC1D9 PPFIA4 CASP9 ORC5 PPM1F PLA2G4C RAPGEF4 N4BP1 BACE1 TFB1M TXNDC9 SLCO3A1 NPAT NUP214 NKRF ABCC10 TRAPPC9 GNAO1 SEMA4F DOK5 TRMT1L RTN2 RAB26 CDH11 TBCA DMTF1 KBTBD11 ASTN1 IL1RAPL1 ZNF329 GRM7 GAK HSPA13 NUDCD3 AUH GRM5 SKIC3 STXBP5L TUBB2A DCX ANKRD12 PIDD1 MAP4K3 MICAL1 TUBG2 TCEAL2 DNAJB4 ZDHHC14 ANKH TOGARAM1 RABL3 PCDH17 SEC14L5 NFIB DYNC2LI1 USP33 KIF1B VEGFA CYP46A1 NDUFA6 CAMLG GULP1 ZBTB24 GABRB1 CARS1 HMGCS1 TMBIM4 STX1A CYRIB TTI1 HEY1 TMED9 PEX11B CSRP2 GDF1 AMPH TENM1 PTPRG NLGN1 CFAP410 C1orf115 YTHDF2 OSBPL1A SLC39A14 COL4A3 PDZRN3 KIAA0513 TCAF1 SV2B RPRD1A CTSB DLGAP2 CNOT7 EPB41L2 CCDC47 UBL4A SULT4A1 HPRT1 ECT2 PCSK5 PPP3CA DROSHA CHN1 QTRT2 ITPKA RIMS2 ACTR6 PIK3R1 RNF144A MCM6 BCL6 TRIM8 FNBP1L SYT11 NBEA NEBL UBE2B ATP5MC1 SMYD3 GLRB HOOK1 IMPA1 OLIG2 MED18 TSPYL4 NALF1 YPEL5 TMEM97 PAOX DBN1 PPP6R2 CRNKL1 RUNDC3A PUS7 GPR88 ZNF711 SYT17 ADGRL2 WDR19 CAP2 PSRC1 PANK2 NPTN ZMIZ2 ATR C2orf42 UBE3B ABCC5 ATP2A2 PACRG SYNJ1 ENDOD1 RORA SLC25A24 NSF SNAPC5 DMXL1 DNAJC24 ARL1 PPP2R2B CELSR2 NCOA1 SYF2 PNMA8A PMPCB ANKMY2 VCPKMT LRP12 PREPL METTL26 DCTPP1 STX12 GCC2 CKAP4 YWHAZ MCM4 LARP6 TRIM37 PGM1 SLC31A1 FAM153A SAMM50 TPST2 SEPHS2 CSPG5 PRKCA SMARCA4 TCF25 ECI1 NEUROD2 GPR161 SLIT1 ADAM23 TEFM PRSS3 SPP1 ATG5 CDH2 MTCL1 RADX HIF1A GLS RNF187 STXBP1 SH3GL2 SMAD2 DLG5 SAFB2 SLC5A3 SKAP2 NLK PLCB1 DMD WNK1 STMN4 ANXA11 MEA1 FXYD6 TULP4 NELL2 GRM1 APBA2 LCMT1 SEMA3F GHITM UGCG APPBP2 ELOVL4 ZFR PAK3 DCPH1 PPEF1 FAM131A NDUFA5 FBXO9 MAP2K4 WASF1 CHRDL1 MGAT5 CSPP1 RAB40B HSPH1 SPHK2 RBM15 ATP2B1 CDS1 CFAP46 NUCKS1 RNFT2 NPTX1 PHYH CDK8 HSP90B1 NDUFAF1 SEC14L1 ESRRG CA10 GPRC5B CDC42BPA LGI1 ALPK1 SRGAP3 SLC25A11 PGAP1 CACNB3 HIGD1A PTGES3L-AARSD1 SLC33A1 KLC2 RBM39 OPN3 STAG2 SLC9A6 CX3CL1 ATP2C1 MLH3 ANKRD28 NMNAT2 EFS GPER1 SRD5A1 SLC25A14 PFKFB3 MACROH2A1 ZNF302 IFT57 STS ERC2 HAS1 GUCY1B1 CACNB2 ZNF280D BBS9 SEC61A2 ENTPD6 SH3GL3 KCNAB1 MRM3 SMC3 SLC7A1 PTPRZ1 ZNF544 MRPL57 CDH22 SCN3A NME5 PDS5A ATP6V1E1 ACADM MATCAP2 VPS13A HIVEP2 SCN1B ZIC1 LANCL2 RND1 LRP2BP PIGG TAC1 AKR7A2 CHTOP HERC1 CARS2 TSC22D1 MAGI2 TMEM132A PAK1IP1 SERINC3 TMEM121 CIRBP QDPR HOMER1 NOVA1 SHTN1 ABCA3 SLC24A1 FARP2 MTMR6 CDC42 GLCE SCYL3 PCSK1 RCN2 GMFB SNRNP25 HIF1AN TUT7 VCAN ZNF248 PPP2R5E EDEM3 RETREG2 AGMAT KCNG1 ORC6 LRPAP1 NDEL1 PRKACB HTR2C C2CD5 SMURF2 MEAK7 EPB41L1 NPY ARMCX3 NR2F1 GAD2 FBXL5 BRINP1 ASAP2 ADCY7 SNRNP27 CMKLR2 PIN1 POLR3B CYP1B1 TMED7 DKK2 NT5C1B AASDHPPT PDS5B SCG5 INPP5A FAIM2 MREG POP7 DHDDS FGF9 FNTA BRINP2 DNAJC6 CAPZA2 MTMR3 NRCAM ZHX2 CDC14B BTBD1 NPY1R TIMM8A CEP350 SLC38A1 DAAM1 TAF1B C1QTNF3 CLU ADGRL3 SHROOM2 PDE4A EGLN3 YARS1 HLTF SEH1L WWP2 ICAM2 RPS6KA2 CSRNP3 CEND1 WBP4 MTO1 CHD5 LPAR1 BMERB1 NDRG3 ADGRB3 TIMM22 MORF4L2 FRY PDZRN4 MFN1 ZNF268 SLITRK3 RUVBL2 KIDINS220 PDE4C TF ASAH1 FAM131B AGGF1 AGTPBP1 MYT1L AASS ATP2B2 MFN2 HDAC9 MANSC1 SEC24D WIPI2 RAB4A MSMO1 AMPD2 ST6GALNAC5 EFR3A NCALD CHMP5 C2CD3 ITPR1 PAPOLG FLRT2 SLC22A17 EVI2A PTPRD TMEM127 FBXO38 TMEM126B NOL4 GABBR2 RHOT2 SOBP STMN2 SNRK TRIM23 CYP26B1 ATF2 PKIA FEZF2 WDR41 KCNJ8 RIPOR2 NTRK3 CALM2 SLC16A1 DBT TUBGCP3 BAIAP3 MTR C3orf62 TCFL5 RASGRP1 NACC2 MTMR4 OGDHL ARF3 ZNF587 SYN2 NUP43 TASOR2 AREL1 HERC6 RAD1 FEZ1 MIA3 CUX2 CYTH3 EBNA1BP2 BLCAP VPS33B RTCA SPATA2L GOLGA7 MFAP3L EPS15 TRIM32 EXTL2 XK TPK1 GOT2 PDCL PEX3 RPRM ELAVL2 USP16 KLHL2 SUGP1 DPYSL2 AAK1 ARHGEF12 GPN2 RFPL2 KIAA0930 DNAJC12 NDUFB1 CALB1 COX7A1 LRRC49 MAP1B USP12 ANGEL2 PEX14 PSME4 URB1 ABCG2 UPF3B MAN2B2 DOP1A RUBCNL VDAC3 ZNF468 GHR BBS10 FTO CORO1C PLEKHA5 SMNDC1 MRTFB VPS4B CTPS1 GDI1 SPAST NDUFB8 MYRIP ARID4B ARHGEF4 CSNK1E TMEM161A NDUFS6 WIF1 ARFGEF1 WASL PAM WARS2 ZFYVE16 KCNMA1 PDHB CNKSR3 TMEM47 NUP153 PLCL2 DDHD2 CYFIP2 RABEP2 SNAP91 MAPKBP1 OLAH EED DEF8 NGRN OPA1 CEP15 KLHDC10 ARL4C PRKAR2B DMAC2 JMJD4 PAQR3 MRPS10 MTIF2 SNRPN E2F6 FASTKD1 MZF1 ATXN7 RNF24 ANK2 PIP5K1C GORASP2 EVI5 AKAP9 ATP6V1D DPP6 DNM3 SATB2 PID1 ZNF410 GSS TNKS APP TSPAN5 MICU2 SLC30A3 ARL3 LIMCH1 RSRC1 GADD45G PLCG1 ANKRD46 PJA2 MAP9 B4GALT7 FLRT3 GAS2L1 ENTPD4 JCAD GNG3 RPIA ERGIC2 EPS15L1 DMXL2 HOPX LDB2 ZEB1 ROBO1 MRPL9 DGCR2 HMGN3 CHMP3 SLC30A9 MCF2L RRAGD BLTP3B F12 MRPS35 NIF3L1 FKTN B4GALT6 GALC DEGS1 TSR3 SCAPER OXCT1 MAPK9 CTNND2 POMT1 SUMO3 SACS CCDC40 UBE3A MSH3 MTCH1 DIRAS2 RAB3A EML1 PIK3CD TSC22D2 MIEF1 RUNX1T1 TSPAN7 AVL9 GALNT1 TASP1 LIMK1 KPTN MAP2 KIAA0319 FGF13 RTN1 VPS13B PWWP3A ARL8B NRIP3 VAPB KIAA1549L ZNF207 DDX3Y CBR4 CRLF3 SGCB MYRF TLK1 PEX1 PIK3CB RUNDC3B ACSL3 NLGN4X NELL1 DENND10 CETN2 GRM3 GPN1 PTPRO BCL11A SLC6A1 DIMT1 ACTR5 NRGN ABCG1 LRRC47 RNF10 BIRC2 ERI2 YJU2B SLC1A2 ZNF184 HS2ST1 MYBBP1A IFT25 LRCH4 FA2H SCN11A DPP8 HSD17B12 BLTP1 GABARAPL1 ARMCX1 AK5 ATP8B1 CACYBP DDN AHNAK2 DCLK1 VPS11 DNAJB2 TRHDE CDO1 NACAD RPP40 DIP2C VAMP1 RAP1GDS1 KCNV1 FOXG1 OGFOD3 NDP UTF1 RUSC1 VGF ALDOC DENR ST18 SEPHS1 YWHAQ MVB12B LMO4 UPF3A UBXN7 BZW2 TAGLN3 INTS5 LARS1 ENC1 SULT1A4 CDKN3 BAALC ANK3 ADCY9 GTF3C1 SIRPA OSBPL8 ETV1 PANK4 SFXN3 CAMK2N1 PRPF19 WDR47 TMEM14A KCMF1 OLFM1 SHLD2 MARK4 SEZ6L CHCHD3 SLC12A5 THADA SAP30 MCTP1 PHF20 TNFRSF25 LHX2 APBB2 TK2 CNIH3 SPCS3 GPRASP1 GTF2H1 RTN3 ZCCHC10 RGS7 EPS8L2 SETD2 NIPBL TIMM13 SERINC1 FIG4 SFTPD YARS2 NREP CRIPT ANP32A ADD1 SORL1 SCRN1 STARD7 PNMA1 DDX47 SCN2A LTN1 GLRX2 CDK5R1 FBXW7 SYT1 GAR1 HTR2A CNOT4 DDX6 MTMR2 PTPRK WSB2 PPIG PSMD14 MEIS2 MORC2 GALNT11 PPFIBP2 SAE1 VPS35 SRPK1 ATP8A1 CAMK2A TAX1BP1 LZTFL1 AKR1C3 ALCAM SLC35A1 MYCBP2 CCNT2 MRPS18A TSN TPBG DAPP1 STAU2 TIMM17A WNT2B GIT2 VPS45 UTP25 GTPBP8 ALMS1 BCAS1 PANX1 LDLRAD4 LANCL1 SLC17A6 GRIA2 MRM2 MFSD12 PEX26 MBTD1 TMEM268 SNX10 GPR37 CDC37L1 HECTD4 MYO6 PPP1R16B USP8 CHL1 TNIK NAV2 PJA1 NEFM SDR39U1 GPD1L INPP5B CHRM3 CLCN4 ATP10A GSPT2 PCNP UBQLN2 NRXN1 DNAJB9 SCG2 VAMP4 CCDC25 NECAB3 DENND5B TOX KTN1 ATP6V1A PPM1D MMD CNR1 ENOX2 EFNB3 MED13L HK1 DYNLT3 USP9X TRPM3 EHD3 RAB6B FGF1 SPOCK2 NSDHL ADARB1 IQSEC1 AKAP6 NEMF TMOD1 FAN1 SUCLA2 GAP43 LMTK1 RAE1 NCBP3 BNIP3 RFK ARHGEF7 TUBA4A PGP PCP4 WDR82 MAST3 NETO2 RARB FAM171A1 MFF KIF1A ANO3 ADCY2 UPP1 CHAC1 SLC17A7 MDH2 TM2D1 GRIK2 RBL2 GRIA3 HLF FMR1 KLHL24 FBXO41 B4GALNT1 DOCK4 MMP16 TBC1D30 ZDHHC17 DPH1 AP3M2 MYL6B CEP170 DNM1 GABRB3 CDH10 CTC1 R3HDM1 VPS16 MSRA PRKCB LRFN3 KIF3A ZNF12 TSPYL1 CEP68 SLC25A4 FANCF GABRA1 NPTX2 MAGED2 ADGRL1 NR2F6 TCF4 INPP5J POLR1B PPP2R1B CCN3 STOML1 FAM3C SRI TSLIG3A RALA GCSH RIT2 ASCL1 TNPO2 RNF111 CEP57 LMO3 EDF1 TYRP1 PGAP4 PSD3 PSEN2 ARPC2 ARHGEF3 RYR2 KLC1 KALRN TM9SF3 GNAZ RUFY3 CISD1 CDK10 BCL2 SNPH GPM6B RGS4 BMI1 MOBP PYROXD1 PAK5 TREX2 ATP6AP2 NADK ZC3H4 PPFIA3 KAT6B TFIP11 TRPC1 DIPK1A PEX5L SETMAR NDUFS1 PPP1R12A ARAP2 CAMTA1 XYLT2 FAM149A SV2A PLCB4 HSPA12A RETREG1 GAD1 SYP LDHB TBC1D9B FAM50B FEZ2 TOP2B TMEM151B ASMTL COBL FTH1 ARHGAP26 HRK OSBPL10 ELOVL6 PPP3CB RBM48 GPR6 AACS XRCC2 ATXN1 NEFH AKT3 SLC11A2 RNF11 CMC2 NOC3L RAB33A DHX9 ORC4 PBX1 VSNL1 CNTNAP2 CPE VPS41 USP48 BEX1 KPNA4 STK39 CSE1L LYRM4 FGFR3 CRYM SRSF11 RASL11B FOCAD TBC1D4 VAMP7 PTK2 CELSR3 FBXL2 CYCS CLASP2 CACNA1D KLF9 CACNA2D3 ABHD10 PAK1 CNP MED27 CHGB LRRC40 PAIP1 TRIM36 UBR7 BRAF AP3D1 DDAH1 PPM1B TTI2 G3BP2 EIF2AK2 USP7 SC5D OTUB1 ITPK1 IFFO1 KIF13A NUBPL ARNT2 LSG1 FAM8A1 EGR4 UBE4A FBXO3 PAPSS2 OPTN EIF3L TBPL1 NR3C2 UBP1 ZMYM4 ZFPM2 CSNK1G2 GCA COPS2 ENSA SLC1A1 RBKS MET DHX29 AGO1 NAB1 ACTR2 BEX3 SFSWAP SPEN LYRM1 ITM2B PFN2 BTN2A1 CXCL14 TPMT LRRC8B SNAP25 SLC4A7 RAB2A PODNL1 P2RX5 COPS8 CACNA1G SEPTIN4 BLVRA FAM110B CDC34 SOCS5 CHGA ABAT PDPK1 DPYD POLI SERP1 ATRNL1 EEF1A2 GPR17 RNF139 MARCHF7 SPOCK1 ZNF701 LUZP1 INPP5F TUBB2B VAPA FBXO11 BBS7 CCK BCAS2 LAGE3 SACM1L MCF2 ARIH2 CBX5 E2F3 NUP58 MAPK10 PHF24 AUNIP WWC1 SMARCD3 ETNPPL KCNB2 AP5M1 NIPA2 SEC23A ZCCHC2 PHTF2 CHCHD7 BTBD3 YEATS2 NRXN3 MMUT ATP1A2 ENPP4 OLA1 NMT2 MYO1C CRH PIGZ PTPRN2 RXYLT1 DGKB GGA1 RALGPS1 CDH18 DYNC1I1 PTDSS2 USP46 UBE2D1 SIDT2 H4C3 HERC2 PPT1 PTPRR ABCD3 GSDME PRPF4 EPHA4 VPS26A TUBA1A TMEM80 CACNA1A STYK1 ARFIP1 SAP18 FIP1L1 SYNGR3 GFAP PPARD ELAPOR1 MKKS CUL5 GNL2 PCDH8 SLC1A3 CLEC11A TRIM2 SHANK2 SYN1 MGRN1 MARS1 MYO5A SARAF NOMO1 REEP5 ADCY1 ZNF202 EEA1 TBC1D5 AMBRA1 TSNAX ZNF239 ZNF160 PEX19 DYNC2I1 WWOX GTF2H3 B3GALT2 RINT1 SOX4 NAP1L3 GNAI1 ZNF133 ZNF24 NAP1L2 SLC25A36 LZTS1 ENO2 RTN4 MEF2C ANKRD17 PCDH9 PICALM ZC2HC1A TNKS2 COPS4 CCNG2 KATNBL1 ASB13 MACIR ZCCHC8 ZMYM2 BICD2 SLC25A32 TIAM1 SPARCL1 NUP62 ATP8A2 XPO1 CDK5R2 MAGEH1 EIF1B DDX25 MYH10 SKP2 NDUFA9 STUM CDIPT RASL10A GOLT1B ADO KCNAB2 REEP1 ACSL6 SPATA2 WAPL RIF1 LDB3 SCN3B PCYOX1 PTH2R RCAN2 AGK RAPGEF2 SCAMP1 KCNJ4 CDC7 PDE2A PCDH11Y GRB10 SERPINB13 TIPRL RABIF LRP3 DDX24 TDG SLC25A46 RIMS3 CCDC90B RGL1 PDE8B MRPL35 AP3S1 SAC3D1 CKAP2 CADPS2 NCDN DDX19A PPP1R26 ZNF112 ME1 ZNF135 DUSP26 PPP1CB INA NSL1 GPR137B NUDT15 NUAK1 DLG1 FXR1 ZNF573 NARS1 AFG2B C6orf62 CBX3 SCG3 AP1S1 NFASC POPDC3 ATF1 PKNOX2 SCRN3 NCAN UBE2K MED16 PDGFC ATP5MJ LRRN3 CNPPD1 RAB15 MAP7 ATG14 UBA3 IFNAR2 PITPNC1 MYOM2 DPH5 MLLT11 ZEB2 KHDRBS3 NCKIPSD PDZD8 RAB3GAP1 ATP9A PLEKHB2 FABP6 PLP1 TRIM9 EVL CAMTA2 BRINP3 DUSP6 CLUH GNAI3 SERPINI1 DCUN1D1 CNOT2 TAF11 ERBB4 KYAT3 KRABD4 TSPAN31 NXT2 ZNF611 YTHDC2 PTN SLC25A44 B3GAT1 GYG1 FBXL15 BEND5 SLC25A12 KANSL2 SH3YL1 SLITRK5 ALG13 PRKCZ MPPED2 PDSS2 SLK IER5 GNPTAB ZNF365 GADD45A USP14 AJAP1 TTBK2 EOGT CNDP2 ISCA1 PLK2 SUSD5 MAST4 COL11A1 ZNF226 PLAAT1 COX7A2 ACTR3B ROGDI RBM7 PHKB OXR1 APLP1 CUEDC2 GRB14 NRN1 SLC39A6 YLPM1 PPP1R9A CAMSAP1 NCAM1 KBTBD4 RBBP5 S100B STMN1 GTF3A CEP76 CCDC91 ACOT7 DYRK1A RCBTB2 SPSB3 PCLO CSTF2T CANT1 PPL SEPTIN7 MICAL2 PLXNA1 TOMM70 PANK3 PCMT1 KPNA1 DNAJA1 MAFG MAPK11 L1CAM NOL8 KBTBD2 B4GALT2 CDS2 GPM6A LIN7B DPYSL4 DZIP3 ELAVL4 GRPEL1 USP6 TMCC1 NCAPH2 TMEM135 MBNL2 DCUN1D4 PGBD5 FAM169A KCNMB4 KCNK1 LRP1B SCN5A RANBP6 RAPGEF5 CAND2 STX6 OMG SNAPC3 UBFD1 KDSR EHBP1 CUL3 BASP1 TRAPPC10 CADM1 NDRG4 SNN SKP1 SALL2 INSM1 DGKZ KARS1 UGT8 SORBS1 MTMR9

Column: NIHMS33579-supplement-7.xls-Supplementary_Table_6-HUMAN_ASTROCYTE_TRANSCRIPTOMIC_DATASET
Caption: hPSD was enriched in 77 neural phenotypes (compared to other sets of brain proteins, **Supplementary Table 6**)
Genes (1328): LRRC2 TYMS CCDC90B MBNL1 TMEM47 SLC25A1 ETNK1 NFASC SLC26A2 QSOX1 CHMP3 EBP CRYAB PCYOX1 BNIP3L SLC7A11 ANKRD6 PSMA2 LIMS1 CHST7 CUL4B MEST GNG12 SRP19 ARL4C MN1 RGS7 WDR11 WASHC4 TSPAN4 EIF3M PTTG1IP PSME4 POLR2E EPRS1 PTGER4 SNAI2 NMI POLR3C CCN3 BZW1 CTSC KRT7 VKORC1 RNF14 CAAP1 ATP2C1 KPNB1 EHD3 PRC1 FLRT2 XPOT TSPAN3 CDC16 DR1 CLEC3B NUP133 DBN1 HSPA13 CCT2 HCCS SCN3A DUSP5 RIGI SLC16A4 SEC24B SLC7A5 CAMSAP2 NT5DC2 C6orf120 ARFIP1 CSPG4 HSPA9 PSMG1 FERMT2 MAN2A1 TIMM17A VAMP5 ANXA4 KDELR3 SWAP70 FLNA DGKA CRYBB2 PEX19 APC DIO2 RRP15 SEC11A TRIM5 RABEP2 PSMD9 BMPR1A RBM34 KIFBP AOX1 MGAT2 PTX3 RGS5 SPTLC1 TPGS2 RWDD2A P3H2 RBM3 SLC2A10 FAM3C HEG1 SAR1B TLR4 SNTB2 EIF2S2 TAGLN RYK UBFD1 ANKMY2 ITGB5 TARS1 SGCB LTBP2 FSTL1 PHF20 RNF11 POSTN COPB1 RAB32 SEPTIN2 NECTIN3 KIF5B TXNDC9 TMEM123 UCHL3 ETFA VCAN TFPI2 PLEC FCF1 PPFIBP2 OSR2 PTGIS FXR1 WWP2 REXO2 SLC38A2 RABAC1 GOLGA5 TBL1XR1 PPP2R3C PPM1D BAMBI ACTL6A TAX1BP3 EHD2 ST7 PPP4R1 RARS1 MYBL1 GARS1 IFT74 ERBIN SCP2 CALU NR2F1 CDC73 PXDN TPBG FTSJ1 CAPRIN1 SDC2 SLC61A1 CDC27 SLC30A1 PPIP5K2 NREP PEX3 MRPL13 PIGK KRT18 GNS NR2F2 ETHE1 PPID CTPS1 TRPV2 DPY19L4 TVP23C MRPL42 KIN SHOC2 GRAMD2B ITGB1 PTPRG CAV1 STX6 BACH1 GTF2H1 SEC24A SMTN ACOT13 PTPRO DDB2 B3GALT2 HIF1A RHOQ STK17A MAPK1 ATG101 DAPK3 ARPC2 ASCC3 SLC39A14 SLC16A3 FBXO3 TPD52L2 EIF2S3B LPGAT1 SLC6A6 ASPN ARPC5 CYTH3 SEPTIN10 ADA PRKD1 ADGRF5 LOXL1 UFD1 PRMT2 SH3BP4 PGM3 MED17 MYOZ2 P4HB TMEM135 ZNF532 DYNLT1 SCARB2 GDF15 ELF4 HEBP2 ZNF423 PLPP1 PFN1 CDC42EP3 LOX CD44 RMDN1 SLC7A1 KRT15 PTPRK HMGA2 DACT1 SEC24D TRIM37 RPS27L EEF1E1 CAMK2N1 CD2AP SYNGR1 LRRC59 ATP13A3 ANXA6 LARP6 PLOD2 ITGA7 PLS3 COL11A1 SEH1L PRDX3 ERLIN2 SMARCA1 CALD1 HACD2 COXFA4L2 NAA15 KDELR2 PRKAG2 EBNA1BP2 SH3GLB1 TPD52L1 GPX7 FAM114A1 IGFBP1 CCN2 WNT5B PTGES TFRC OLR1 EFHD1 TSPO CAP1 EREG GALNT2 PPIC MRS2 COL6A2 COL6A1 PVR ATXN1 DPYD COPZ2 TMED7 P4HA1 G3BP2 TRAPPC4 TASOR2 CCND1 MCAM KRT34 PAICS HSP90B1 THBS1 KLC1 AKAP12 ARMCX3 COL1A1 HSPB1 HPS5 METTL5 TIMP2 LIMA1 DEGS1 HRH1 TUSC3 EOGT TRIM58 RTN1 MYO1B SLC25A46 MCUR1 ZYX TPM2 ADAM10 PDGFC ARPC4 UBE2S OSTM1 OGFOD3 AMFR DOK5 TRIO MATN2 USP8 IGFBP2 MTMR2 ARID5B CTR9 CLTB RHOC TWSG1 CHMP5 STK38 SEPTIN11 SERPINE2 LRRFIP1 MET PDLIM2 PPP6C HSPB7 C2CD2 ADCY9 LDHA IQGAP1 CCZ1 CTSK MGLL RAI14 DNAJB4 EVI5 GPNMB WIPI1 CETN2 NUDT4 DRAM1 SCFD1 MYO6 PSMA3 EMP1 PRDX4 PUS7 AHNAK2 UAP1 EFEMP1 FNDC3B TRAM1 PSPH LIMCH1 FBXL5 DCTN5 LRRC32 LIN7C IGF2R RRM2 MYOF SRP54 ITGB1BP1 FADS3 AMIGO2 FZD7 CTNNA1 CYBRD1 THY1 CKS2 UTP3 ALDOA TIMM23B PGAP1 RHOA ADAMTS5 VEGFA SPTSSA AMOTL2 LARP4B LRP12 TUBG1 TMEM33 YES1 PGRMC2 CLPTM1 BSG CYP26B1 FKBP10 CD63 C5orf15 NMU ACTA2 NME1 CSGALNACT2 ADAM12 MXD4 TMSB4X TMEM267 ODC1 CITED2 TOB1 DAD1 STK39 DNASE1L1 POMP CKAP4 AK4 VMP1 ERAP2 ADH5 KCTD9 HS2ST1 SEC61G TFG DCUN1D4 PRSS23 EXT2 ERG28 LAMP1 GNG11 PELO TCEA1 PWP1 MYLK TUFT1 CHIC2 ACTG2 S100A4 RIT1 RFTN1 TALDO1 GPC1 P3H1 FOXN3 RCN3 CAPZA1 ABI1 SH3BGRL3 TEFM TNFAIP1 ITGBL1 FOCAD PSMC6 HAPLN1 NUP88 ANXA11 MAN1B1 TMEM45A CAPZA2 PDGFRA RIOK3 SLC9D1 PSMD10 MICU2 AXL HK2 FCHSD2 FGF2 SRGN DHX29 AGPS GOLIM4 PICALM RTCA COL3A1 DKK1 SNAP23 EVA1B ILK GNAI3 AP5M1 MXRA7 STS BAG2 HACD1 HAT1 VAMP3 PDLIM4 LRP10 RGS4 EDIL3 BCL2L1 PSMD14 SLC24A3 NUPR1 GAPDH TGFB2 MAP4K5 CMPK1 CD248 PAK2 TRIM32 ME1 ANKRD1 CCNB1 ADARB1 C11orf58 TP53 OPTN CSNK1G3 RABGAP1 CCT6A FYCO1 ASNS SEC23A PKD2 HSPA4 DKK2 SLC25A24 PSENEN ACSL4 ARHGDIA EIF4E BAG3 REV3L PCOLCE2 SPATS2L SGPP1 EHD1 RPRD1A RRAS2 ATP1B3 ZFPM2 ADAM9 B3GALNT1 PPP1R3C MAP4K4 HACL2 C1orf54 CD59 ECPAS LEPROT GLRB NUTF2 PKM PLAT WASHC3 MALT1 NID2 CD55 DDA1 INTS13 IFT57 DCN STC2 MLLT11 PGK1 GNB1 GORASP2 DNAJC15 CCT8 UBE2A DCUN1D1 DHRS7B PACSIN3 PDE5A CALM1 GJA1 ARPC3 GSPT1 ZIC1 MORC4 HIKESHI MTCH2 POGLUT2 PCLAF LGMN CLCC1 IGFBP5 GLUD2 ZNHIT6 MOB4 HTRA1 HOMER3 ABCE1 EHBP1L1 SCN9A CDKN1A FHL1 FNBP1L PARVA ZEB2 CEP170 AFAP1 LRRC17 DCTN1 TMCO1 SCRN1 RECK PHLDA2 CCN1 PSMC3 TNFRSF12A CAP2 NRAS COL14A1 APBB2 IPO5 RBFOX2 PPIB MICALL1 IFRD1 IGFBP7 ATP10A LEPR COPB2 SMURF2 SSR1 PLAA INPP5A CTNNAL1 RNF141 SEC13 CDC37L1 SLC33A1 PRKD3 PEX2 OSBPL11 NUAK1 SCAMP1 TNFRSF10B FSTL3 FXYD5 TMOD3 CYP20A1 KRR1 COL8A2 ANXA1 THBD GGCX SUGCT DPYSL2 GOLT1B DCAF6 CRY1 ACTN1 LGALS1 TOP2A VEGFC CDC50A SYNCRIP FLNC RMND1 MSN PALM2AKAP2 SEL1L3 NAV3 SRPK1 LDLR THBS2 H2AC6 CREB3L2 NACC2 C11orf24 TEK PDLIM1 TMED9 SHC1 BICD2 SERP1 CRK PRPF40A NID1 CHSY1 ZCCHC10 AHR TOR1B COL8A1 SULF1 SEMA3C TM4SF1 TRAF5 OLFML2B EXT1 PRPS1 PPP1R2 TBC1D12 GHR RPS6KA2 WDR1 CSNK1A1 FBLN2 TTC3 INHBA TNFRSF11B CORIN GSTM3 ACTG1 LMCD1 SUCLA2 TSNAX RAB1A RB1CC1 PPP2R5E SRD5A1 RTL8C SLC75A1 TSLIG3A COL4A5 PANX1 PDCD4 DCTD NRBF2 ARMCX1 PRSS12 TES TCEAL9 COQ10B AP1S2 GFPT1 KANK2 ANXA5 SMC1A PGD MTDH COL5A2 MOCS2 CNIH4 SPOCK1 MARS1 EMC7 EIF4E2 IVNS1ABP MAP4K3 WARS1 TXNDC5 ITGAV G3BP1 CNN1 SAP30 GNL2 ADI1 BPGM ARMCX2 CDK7 IBTK EIF5 MRC2 SERPINH1 CLIC4 YAP1 DDX17 FN1 TCAF1 EML1 BACE2 THOC7 WWTR1 GATA6 MMP1 CEBPG WNT5A PLPPR4 TANK ZMAT3 SLC16A1 UBA3 SLC38A6 GPR176 ISG15 DUSP10 GAS1 TMEM165 MAFF LAMB2 RIOK2 CNIH1 ZBTB1 TMX1 ARF4 CLEC11A H2BC12 STRN3 IGFBP6 CCDC91 POLR2L DMD KRT14 SKIC3 KRCC1 ATG12 CCDC81 LAMC1 MYL6 MEGF6 MGP RDX ADH1B AKT3 ECM2 SYNC CTBP2 SOAT1 MCTS1 PERP TRAM2 YKT6 PGM1 CTIF SEC31A ZNF226 DNAJC10 MICAL2 KRAS TIGAR IGF2 CCNG1 SLC5A3 MAGT1 SYNJ2 OLFML2A ARL6IP5 COMMD8 RRAS ELN PLOD1 RDH11 SOCS5 ACVR1 RCN2 STT3A RB1 PDLIM7 GYS1 MFN1 HSPB8 CPNE3 IARS1 ADAM19 MFGE8 DMPK DLC1 TMEM97 PDGFA MAZ ARF1 FKBP9 DSE PTP4A1 CD151 DHX40 UGCG EDNRA STK38L RAB21 LASP1 SC5D RAB2A HMGCR YWHAE DKK3 FEZ2 NAP1L3 GALNT1 SERINC3 ACTR3 CAVIN3 TNFAIP6 LAMA4 PBK CAVIN1 MTHFD2 TMEM106B AP2B1 FAM13B FST ANTXR1 ARHGAP29 HTR2B GALNT7 SQLE KCNE4 RASA1 RPAP3 COL4A2 ZFYVE21 ID4 PRDX1 GBE1 LBH TRPC1 DAP SLC1A1 MINPP1 TM9SF3 TPM1 GRPEL1 ASAP1 VGLL3 TDG MFAP2 MAP3K7 PXDC1 ROCK2 ITFG1 IER5 RND3 MED21 TOMM70 CHMP2B SUSD5 YIF1A GRSF1 PLPP3 AKR1C3 EXOC5 CRYZ TOR1AIP1 COL4A1 CARS1 RIN2 UBE3C LMOD1 PALLD KDELR1 MBD2 PFN2 PDS5A SLC35A3 CNN3 NEK7 RSU1 TMEM126B CAST ADAMTS1 METAP2 ASPM FUBP3 GREM1 UBE2E1 KRT33A DIPK1A RPL37A ATF1 MFAP3L IGFBP3 CAPN7 TXNRD1 LY96 STON1 PHTF2 UGDH ENAH MORF4L1 SNX2 UBE2K NEDD9 RHOBTB1 CYLD PLA2G15 CAPN2 SSR3 FRY OXTR DDAH1 MAGED1 ASAP2 PCNX4 FARP1 SRP72 MFAP5 SGMS1 ELOVL6 GBP1 DAB2 VCL SNAPC1 BNIP3 HEBP1 RAP1B SLC1A4 EMP3 PDE1A S100A13 DEF8 PLK2 TPM4 ECI2 ADK NPR3 SEMA5A FAP MRPL15 MDFIC LOXL2 MYL12A MAP2K3 CBS PLCB4 TGIF1 SMAD2 SSH1 ITPRID2 ZNF468 VIM PLXNA1 MED6 CRIM1 TGFB1 RC3H2 PAQR3 TXNDC15 SEC61A1 FBN1 FZD6 SUCLG2 ASPH DYNC1LI1 PEDS1-UBE2V1 LAMTOR3 PTEN OSBPL8 ELOC NNMT TMED2 TMED3 FOXF2 CFH TP53I3 TENT5A G6PD VDAC1 RPS6KB1 COL6A3 ACTB VPS13B PAM RAB29 DNAJC25-GNG10 TPST2 BICC1 UTP25 PDLIM3 BBX OSBPL10 PPP1R12A TNFAIP8 GLT8D1 PITX2 ATP10D TGFB1I1 PROS1 DESI2 MOSPD1 GADD45A CYP1B1 SHMT2 LACTB2 DSP EIF5A GEM PTPN12 SELENOT BCL10 SLC31A1 GRK5 PDSS2 PLCB1 RABGGTB LAMP2 PSMD6 ACLY ZEB1 BMP1 FKBP14 DSTN ATP6V0E1 DMXL1 ACOT1 DTWD1 FAS SPCS3 PRP4K COL13A1 BUB3 ITGA8 PLIN3 WSB2 COL21A1 SEC23IP DIMT1 CRIP2 RCAN1 OPN3 BTBD3 PAPSS2 ACO1 PPME1 ENO1 EIF1AX IGFBP4 DENR MRPL19 VPS45 CUL5 SP100 EPS8 MFSD1 NT5E SHCBP1 MARCHF7 ILF2 LHFPL6 CYBA LTBP1 STAT1 MAD2L1 YIPF5 CDH11 SNX6 LRRC40 TAX1BP1 FKBP11 PTS FZD2 ADM ARMC1 PDIA3 SSB YME1L1 MCFD2 SYS1 RCAN2 DIXDC1 JAG1 PDZRN3 BCAP29 BCAT1 FILIP1L CYB5R1 CYP51A1 AIDA GSDME BLZF1 SERPINE1 PSAT1 GCLM TUBB6 COL1A2 PHACTR2 EPS8L2 UBE2V2 GPC4 UCK2 RAB23 PLSCR4 S100A11 PHLDA1 SLC9A6 PAWR RAB3B MFSD2B P4HA2 CD164 MXRA8 MFAP4 SGCE COPA LAMB1 GSTT2B SCRG1 SSBP1 DYRK2 CAV2 SPARC ETF1 CSRP2 ARSJ ID3 SLC39A6 MYO1D SLC35A5 EFEMP2 REST IL13RA1 TMF1 ARMC9 ACAP2 DCPH1 PRR16 MYL9 FGF1 COL5A1 TRIB3 ALCAM DPYSL3 DERL1 PRRX1 TAGLN2 FGF5 RAN SLC52A2 ZMPSTE24 SERPINB2 RASGRP1 SEC63 WDR41 TM9SF1 COMT FSCN1 COL15A1 PTK2 VAMP7 SNX7 ZZZ3 DHCR7 RCN1 ACTR2 GGH GTF2A2 PFDN4 BST1 STAM MAP3K7CL PSMA4 CAND1 LUM PLAGL1 SACS NUCB2 RBPMS PLP2 TFPI RACGAP1 TRPC6 DYNLT3 ECT2 CDK8 CRTAP LMNA OXSR1 BDNF SET SLC25A32 CDH2 CTNND1 PALMD TWF1 RP2 FBLN5 OLFML1 DLGAP4 ANAPC13 AVEN PTHLH COPS2 TNPO1 UCHL1 ITGA4 RNF6 TIMP1 GLS AP2S1 QPCT MYO10 GALNT10 FOXE1 FAT1 PRKRA NPM1 MYH9 TRIM22 TGFBI DEK USO1 FHL2 SDHC TXN MPZL1 GLIPR1 RWDD1 IPO7 NQO1 MSMO1 CEMIP RECQL PRKCH GPRC5A COBLL1 PIEZO1 CORO1C TIPARP SERINC1 CCL2 NRXN3 COX7A1 YWHAZ SS18 MRPS12 NPTN PRELID3B RALA OSBPL9 ANXA2 TSPAN6 MMADHC
